Paper: PMC9034983
Source: Rummagene, which extracts columns of genes from supplementary tables. Genes are given as human symbols even where the study used another organism, and not in the table's order.

Column: 439_2021_2376_MOESM1_ESM.docx-4-Gene
Caption: Supplementary file1 (DOCX 4733 kb)
Genes (25): TRIOBP, LOXHD1, SLC22A4, PJVK, MYO15A, CDH23, MPZL2, STRC, LRTOMT, POU3F4, SPNS2, WHRN, GRXCR2, CLIC5, TMC1, MYO7A, CIB2, SLC12A2, MYO6, MYO3A, COL9A3, OTOF, SIX1, ESRRB, SLC26A4

Column: 439_2021_2376_MOESM1_ESM.docx-6-Gene
Caption: Supplementary file1 (DOCX 4733 kb)
Genes (14): SLC29A3, USH1C, RRM2B, ALMS1, KCNQ1, SLC26A4, MYO7A, GJB2, ATP6V1B1, USH1G, WFS1, ERCC8, USH2A, PCDH15
